Paper: PMC11190600
Gene lists read by software from the paper's tables and supplementary files (Rummagene). Names were converted to human gene symbols, whatever the organism studied; row order is not kept.

Column: mmc1.xlsx-Sheet1-Table_S1_Meturquoise_module_genes
Genes (317): PIK3R1, PSMD11, NGF, S100A10, KITLG, PDGFC, PLCG1, LIFR, BRAF, PTHLH, CXCL14, GSK3B, SOS1, HDGF, IL13RA2, HSP90AA1, TGFBR3, MAPK8, LIMS1, KRAS, ACVR1C, BMP4, RXRA, HSPA2, LTBP1, VAV2, ABCC4, BRD8, STAT3, INHBA, TG, CAT, PDK1, FGF7, VCAM1, TNFRSF11B, HGF, BPHL, PLXNB3, PIK3R3, CBL, INHBE, ACKR4, OXT, MICB, ADIPOR2, CORT, CHUK, PPP3CA, FGFR1, TCF7L2, IKBKG, ACVR2A, PSME3, ULBP3, PSPN, VEGFA, IL31RA, RFX5, ECD, S100A16, JAK2, TNFRSF10D, PPARA, TRAF3, NR4A2, NFKB1, IL6R, RFXAP, PGRMC2, GREM2, NR4A1, PI15, PSMD5, SEMA3D, INSR, F2RL1, SCG2, ZYX, PSMC6, SDC3, IREB2, CSK, CASP3, C5, NR4A3, PIK3R2, ANGPTL2, RELA, DDX17, ANGPTL1, NFYC, CDC42, NCK1, NUDT6, ULBP2, AR, ACVR1B, SOS2, SORT1, IL16, PPP3R1, NLRX1, TGFBR1, MICA, PSMD14, ANGPTL4, LMBR1, AKT3, SOCS1, ARG2, LTB4R2, ADAR, AKT1, GDF5, PROK2, NFATC4, TRIM27, TANK, IL12A, OBP2A, ITK, ARAF, PTGFR, ZC3HAV1L, JUN, PPARD, GDF11, MAPK14, ANOS1, ISG20L2, FOS, CREB1, TMSB15A, BMP7, NR2F1, PDGFD, DAXX, NFATC2, TXLNA, SKIC2, NDRG1, CTF1, TYK2, PSMD2, GPR17, RBP5, OGN, TSLP, JAK1, IL11RA, PTH1R, PAK1, MAP3K14, RAF1, FABP5, NFAT5, PSMC2, MALT1, BIRC5, LRSAM1, SEMA3C, NEO1, RABEP1, NOX4, ANGPT1, CLCF1, ROBO1, PTGS2, TNFRSF10B, MAP2K1, AP3B1, TGFB3, IL1R1, NR1D1, ELN, RAET1G, ACO1, MAPK1, DKK1, FAS, SBDS, GREM1, BECN1, HSP90AB1, PTN, LRP1, PLXNA4, EGFR, MCHR1, PPP3CB, SEMA4C, S1PR2, HDAC1, AGTR1, SHC1, GMFB, FGFR2, OPRL1, PTK2, TNC, CACYBP, TNFRSF19, PIK3CA, BCL10, RORA, NR2C1, BDNF, MET, NFATC3, CMTM1, AIMP1, GRB2, SP1, IL17RD, FGF5, CANX, HSPA5, HSPA4, IL17RB, PSMD7, CMTM8, IL20RB, IGF1R, ROBO2, EDNRA, IFNAR2, SEMA3A, NR3C1, PDGFRB, CHP1, GDNF, PLXNA1, MC1R, BACH2, AEN, NAMPT, TGFB2, PSMC1, TBK1, LANCL1, PAK2, IL17D, GNAI1, ANXA6, UBR1, PTGER2, TFRC, PSMD3, FAM3C, RARA, ACVR2B, S100A6, AHNAK, PLXNC1, ILK, SEMA6C, S100A5, ROBO3, CDK4, PSMD10, FYN, NCK2, IGF2R, PSMD6, BMPR1A, HSPA8, ITGAV, ELAVL1, CYLD, FGFRL1, PTGER4, RXRB, IFNE, SDC1, IL1RAP, ADM, TRPC4AP, NFYA, FGF16, FGF11, PTGDR, PPP3CC, ZC3HAV1, NFYB, HMGB1, PTPN11, MASP2, DCK, LGR4, AMBN, NOD1, SLC22A17, IL26, PIK3CD, MAVS, IL6ST, IFNAR1, EED, CMTM4, SEMA4F, CRLF3, ULBP1, OXTR, NR1D2, BMPR2, PAEP, NR2C2, CNTF, THRB, NR2F2, WNT5A, NEDD4, S100A2, EIF2AK2, NRAS, APLN
